Paper: PMC9911441
Source: Rummagene, which extracts columns of genes from supplementary tables. Genes are given as human symbols even where the study used another organism, and not in the table's order.

Column: fonc-13-1021262.nxml--Outcome
Caption: Model I/II models, indicating that BASP1 was an independent risk factor of HNSCC ( **Table 1**)  Relationships between the expressions of TFs and overall survival of HNSCC patientsHR (95%)PITX2High expressionLow expressionCCNA1BASP1BIRC5PLK1GRHL3EHFTENM2HOPXMEIS1PITX1KLF7ZNF281PRNP
Genes (14): BASP1, BIRC5, CCNA1, EHF, GRHL3, HOPX, KLF7, MEIS1, PITX1, PITX2, PLK1, PRNP, TENM2, ZNF281
